Source: Rummagene, which extracts columns of genes from supplementary tables. Genes are given as human symbols even where the study used another organism, and not in the table's order.

Genes (1842): AAAS, AAGAB, AARS2, ABCA1, ABCA13, ABCA4, ABCA6, ABCB5, ABCC3, ABCC9, ABCD1, ABCD2, ABCG2, ABHD15, ABHD16B, ABLIM1, ABTB2, ACACA, ACACB, ACAP2, ACBD6, ACE, ACO2, ACP4, ACSL5, ACTB, ACTC1, ACTG1, ACTL6B, ACTN1, ACTN4, ACTRT2, ACY1, ADAM22, ADAM23, ADAM30, ADAMTS9, ADAMTSL1, ADAR, ADAT3, ADCK5, ADCY2, ADCY3, ADCY5, ADD1, ADGRA3, ADGRB2, ADGRG4, ADGRV1, ADH4, ADNP, ADNP2, ADORA1, ADSL, ADSS2, AFAP1, AFAP1L2, AFDN, AFF3, AFG3L2, AGAP1, AGER, AGO1, AHDC1, AIFM3, AIMP1, AIP, AJAP1, AKAP6, AKNA, AKR7A3, AKT3, ALDH1A3, ALDH1B1, ALDH1L1, ALDH7A1, ALDH9A1, ALDOB, ALG12, ALG13, ALS2CL, ALX4, AMER1, AMPD2, ANK2, ANK3, ANKRD11, ANKRD17, ANKRD50, ANLN, ANO3, ANO4, AOC2, AP2M1, AP4B1, AP4E1, AP4M1, AP4S1, APBA1, APBA2, API5, APLP1, APOL4, ARAP1, ARB2A, AREL1, ARFGEF1, ARFGEF3, ARHGAP15, ARHGAP19, ARHGAP20, ARHGAP25, ARHGAP26, ARHGAP31, ARHGAP35, ARHGAP40, ARHGEF10, ARHGEF15, ARHGEF16, ARHGEF26, ARHGEF33, ARHGEF9, ARID1A, ARID1B, ARMC3, ARPC4, ARRB2, ARRDC4, ARSA, ARV1, ARX, ASAP2, ASB16, ASH1L, ASPH, ASPM, ASRGL1, ASTE1, ASXL1, ASXL3, ATAD2B, ATAD3B, ATF7, ATF7IP2, ATG10, ATG4B, ATL1, ATM, ATN1, ATP10B, ATP11C, ATP13A2, ATP1A1, ATP1A2, ATP1A3, ATP2A2, ATP2B1, ATP2B3, ATP6V0E2, ATP6V1B2, ATP7A, ATP7B, ATP8A1, ATP9A, ATRX, ATXN2L, ATXN3, AUTS2, B3GALNT2, B3GALT6, B4GALNT3, B4GALNT4, BACE1, BARD1, BAZ1A, BAZ2A, BAZ2B, BBS1, BBS12, BBX, BCAM, BCAS1, BCAT1, BCL11A, BCL9L, BCLAF1, BCOR, BCORL1, BFSP1, BHLHE40, BICD2, BIRC6, BLK, BLTP1, BNC2, BPIFB6, BRAF, BRAT1, BRD10, BRINP3, BRME1, BRWD1, BRWD3, BTBD9, BTK, BTN1A1, BTNL8, C12orf57, C18orf63, C1orf141, C2orf42, C4BPA, C4orf50, CA5B, CACNA1A, CACNA1B, CACNA1C, CACNA1D, CACNA1E, CACNA1G, CACNA1H, CACNA2D1, CACNB4, CACNG3, CALM1, CALML4, CAMK2A, CAMK2B, CAMK2G, CAMSAP3, CAMTA1, CAP2, CAPN8, CAPZA1, CARD14, CARMIL1, CASK, CASKIN2, CASP10, CASP7, CASP9, CBFA2T3, CBL, CBLL1, CBX5, CC2D2A, CCBE1, CCDC141, CCDC18, CCDC22, CCDC39, CCDC40, CCDC78, CCDC88A, CCDC89, CCNB3, CCND2, CCND3, CCNL2, CCT2, CD101, CD244, CD274, CD300LF, CD40, CD58, CDADC1, CDAN1, CDC42BPA, CDC42BPB, CDH13, CDH23, CDK13, CDK14, CDK16, CDK5RAP1, CDK5RAP3, CDK8, CDKAL1, CDKL4, CDKL5, CDYL2, CEACAM21, CEACAM4, CEACAM6, CENPF, CEP192, CEP290, CEP63, CEP85, CEP85L, CEP95, CERT1, CFAP57, CFAP61, CFTR, CGNL1, CHAF1A, CHAMP1, CHD1, CHD2, CHD3, CHD4, CHD5, CHD6, CHD7, CHD8, CHD9, CHEK1, CHFR, CHL1, CHN1, CHRM4, CHRNA10, CHRNA4, CHRNA7, CHRNG, CIC, CIT, CKAP2L, CLCA1, CLCN4, CLCN6, CLN3, CLN5, CLN6, CLN8, CLPX, CLRN2, CLSTN1, CLSTN3, CLTC, CLTCL1, CLVS2, CMIP, CNKSR2, CNN2, CNNM4, CNOT1, CNOT12, CNOT2, CNOT3, CNOT8, CNTN5, CNTNAP2, CNTNAP4, COL11A1, COL11A2, COL28A1, COL2A1, COL3A1, COL4A1, COL5A1, COL5A3, COL8A1, COLQ, COX11, CPLANE1, CPLX1, CPNE4, CPSF4, CRACD, CRACR2B, CRB1, CREB1, CREBBP, CRY2, CSF1R, CSNK1D, CSNK1G1, CSNK2A1, CSPP1, CSTF1, CTBP1, CTBP2, CTC1, CTCF, CTNNB1, CTRB1, CTSB, CTSD, CTSZ, CUL3, CUL4B, CUL7, CUL9, CUX2, CYB5A, CYFIP2, CYP26A1, CYP26B1, CYP27C1, CZIB, D2HGDH, DAAM1, DALRD3, DARS2, DCAF7, DCHS1, DCHS2, DCLRE1C, DCX, DDAH1, DDX39B, DDX3X, DDX60, DDX60L, DEAF1, DENND5A, DENND6B, DEPDC5, DEPTOR, DHDH, DHODH, DHX30, DHX32, DHX36, DHX40, DIAPH1, DIAPH3, DIPK1B, DIPK2B, DIS3L, DIS3L2, DISP1, DKKL1, DLG3, DLG4, DLG5, DLGAP1, DLGAP2, DLGAP3, DMD, DMRT3, DMXL1, DNAAF1, DNAAF5, DNAH10, DNAH11, DNAH12, DNAH17, DNAH6, DNAH7, DNAH8, DNAI2, DNAI7, DNAJC1, DNAJC5, DNAJC6, DNASE2, DNM1, DNMT1, DNMT3A, DNPEP, DOC2A, DOCK3, DOCK6, DOT1L, DPF2, DPM1, DPP4, DPP9, DPY19L4, DPYSL5, DRC1, DRC8, DRD2, DSEL, DSP, DST, DTWD2, DTX4, DUSP14, DYM, DYNC1H1, DYNC1LI2, DYNC2I1, DYRK1A, DYRK1B, EBF3, ECEL1, ECH1, ECHDC2, ECPAS, ECT2L, EDN3, EED, EEF1A2, EEF1G, EFCAB8, EFEMP2, EFTUD2, EHBP1, EHMT1, EIF2B5, EIF3L, EIF4G2, EIF5A2, EIF6, ELL2, ELMOD1, ELOVL4, ELP1, EMILIN3, EML2, EN2, ENAH, ENO2, ENOX1, EP300, EPC2, EPCAM, EPG5, EPHA6, EPHB1, EPHB2, EPN1, EPPK1, EPS8L3, EPX, ERBB4, ERCC6, ERCC6L, ERCC8, ERF, ERICH3, ERLIN2, ERN2, ESPL1, ESPNL, ETF1, EVA1C, EVC2, EVI5, EXOC2, EXOC7, EXOSC3, EXOSC5, F2, F7, FAAP24, FADS3, FAM120B, FAM20B, FAM47E, FAM76B, FANCD2, FARS2, FASTKD2, FAT4, FAXC, FBL, FBN1, FBP2, FBXL19, FBXO11, FBXO15, FBXO16, FBXO21, FBXO22, FBXO28, FBXW7, FERMT3, FGD1, FGF12, FGF18, FGF5, FGFR1, FGFR2, FGFR3, FGFRL1, FHDC1, FHL1, FIGNL1, FKBP15, FKRP, FLNA, FLNC, FMN2, FNDC11, FNDC7, FOXG1, FOXK2, FOXN4, FOXP1, FOXP2, FOXP3, FREM1, FREM2, FRMD8, FRMPD1, FRY, FRYL, FSHR, FTO, FYCO1, FYRD1, FZR1, G3BP1, G3BP2, GAB1, GABBR2, GABRA1, GABRA3, GABRA6, GABRB1, GABRB2, GABRB3, GABRD, GABRG2, GAK, GALC, GALNT8, GALT, GAMT, GAPVD1, GAREM2, GAS2L1, GAS2L2, GATA6, GATAD2B, GBE1, GBF1, GCDH, GCKR, GCM1, GDF2, GDF3, GDF6, GDI2, GFAP, GFOD1, GFOD2, GGA2, GGNBP2, GHR, GINS2, GIPC2, GJA1, GJA10, GJA8, GLB1, GLE1, GLI2, GLI3, GLIS1, GLP1R, GLP2R, GLRA2, GMPS, GNAI1, GNAI3, GNAO1, GNAS, GNAZ, GNB1, GNB3, GNB5, GNPTAB, GOLGA5, GOLGB1, GOLPH3L, GOSR2, GPAM, GPC1, GPC3, GPHN, GPR108, GPR15, GPR171, GRAMD1A, GRHL3, GRIA1, GRIA2, GRID1, GRIN1, GRIN2A, GRIN2B, GRIP1, GRM1, GRN, GSE1, GSPT2, GSTT1, GTF2H4, GTF2H5, GXYLT2, GZMH, H2AC16, H2AC7, H2BC11, H2BC5, H3-3A, H3C1, H4C3, H6PD, HACL2, HAPLN4, HBB, HCN1, HDAC4, HDAC8, HEATR1, HECTD1, HECTD4, HECW2, HEG1, HELLS, HEPACAM, HEPH, HERC2, HEXA, HEXD, HIP1R, HIPK3, HIVEP2, HLX, HMBS, HMG20B, HNRNPH1, HNRNPH2, HNRNPU, HOMER1, HOOK3, HOXB4, HOXC10, HPD, HRAS, HRH4, HS2ST1, HSBP1, HSD17B4, HSF2BP, HSPA9, HSPB3, HTR5A, HUWE1, IFT172, IGBP1, IGDCC4, IGF1R, IGF2R, IGFBP7, IGHMBP2, IGLL5, IHO1, IL12RB2, IL17RC, IL18R1, ILK, IMPDH2, INO80, INPP5F, INPP5J, INSRR, INTS10, INTS14, IPO9, IQCE, IQSEC1, IQSEC2, IQSEC3, IRF2BPL, IRGC, ITGA6, ITGA9, ITGB6, ITPA, ITPR1, IZUMO3, JADE1, JAG1, JOSD1, JPH3, KANSL1, KARS1, KAT6A, KAT6B, KATNB1, KBTBD12, KBTBD7, KCNA10, KCNA2, KCNA3, KCNB1, KCNC1, KCNC3, KCNC4, KCND3, KCNE2, KCNG3, KCNH1, KCNH2, KCNH4, KCNH5, KCNJ4, KCNK3, KCNMA1, KCNMB3, KCNQ2, KCNQ3, KCNT1, KCNV2, KCTD7, KCTD8, KDELR1, KDELR3, KDM2A, KDM2B, KDM3B, KDM4B, KDM5C, KDM6A, KHK, KIAA1549, KIAA1549L, KIDINS220, KIF11, KIF13A, KIF18B, KIF1A, KIF1B, KIF1C, KIF21A, KIF27, KIF5A, KIF5B, KIF5C, KIF7, KIRREL1, KITLG, KLB, KLF12, KLHL10, KLHL15, KLHL18, KLHL27, KLHL32, KLHL36, KLK3, KLRD1, KMT2A, KMT2B, KMT2D, KPTN, KRABD3, KRAS, KRT15, KRT31, KRT77, KRT78, KRT8, KRTAP19-2, KRTAP9-1, L1CAM, LAMA1, LAMA4, LAMC1, LAMC3, LAMP2, LAMTOR4, LARP6, LARP7, LARS1, LCMT2, LCOR, LCP1, LDB1, LDHA, LDLR, LEF1, LEMD2, LENG9, LGI1, LHCGR, LHX4, LIAS, LIG3, LIMCH1, LINGO1, LINS1, LIPK, LIPT1, LMX1B, LOX, LOXL4, LPAR1, LPIN1, LPP, LRBA, LRCH3, LRIG3, LRMDA, LRP1, LRP1B, LRP2, LRP4, LRP6, LRRC17, LRRC31, LRRC4, LRRFIP2, LRRIQ1, LRRK1, LRSAM1, LTA, LTBP4, LUC7L3, LVRN, LY75-CD302, LY9, LYPD2, LZTFL1, LZTR1, MACROH2A1, MADD, MAEA, MAN2B1, MAP2K1, MAP3K7, MAP3K9, MAPK11, MAPK8, MAPKBP1, MARCO, MARK1, MAST2, MAST3, MAST4, MATN1, MB21D2, MBD5, MCF2L, MCL1, MCM4, MCM8, MECP2, MED12, MED13, MED13L, MED15, MED28, MEF2C, MEF2D, MEGF8, MEIS2, MET, MFN2, MFSD8, MGAM, MGAT5, MIA2, MIB1, MICU1, MINAR1, MKKS, MLC1, MMP16, MMP19, MMP9, MN1, MOCS1, MOCS2, MPDZ, MR1, MRE11, MRPL40, MRPL44, MRPS22, MRPS27, MS4A1, MSC, MSL2, MSL3, MTA1, MTCL2, MTCL3, MTF1, MTHFSD, MTMR3, MTMR4, MTOR, MUC12, MUC16, MUC4, MUC5AC, MUC5B, MYCBP2, MYCN, MYH13, MYH3, MYL2, MYO15A, MYO15B, MYO1A, MYO1E, MYO1F, MYO1G, MYO5B, MYO7A, MYOC, MYOF, MYOM3, MYOT, MYRFL, MYSM1, MYT1L, N4BP1, NAA10, NAA15, NAB1, NAGA, NALCN, NAMPT, NBAS, NBEA, NBEAL2, NBN, NCAPD3, NCAPG, NCK1, NCK2, NCKAP1L, NCKAP5L, NCOR1, NDUFA1, NDUFA2, NDUFA9, NDUFAF2, NDUFB3, NDUFB4, NDUFV1, NEB, NEBL, NEDD4L, NEK11, NELFB, NEXMIF, NEXN, NF1, NF2, NFASC, NFAT5, NGLY1, NHS, NHSL1, NID2, NIM1K, NIN, NIPBL, NIPSNAP1, NISCH, NKAIN1, NKAIN2, NKAIN3, NKAIN4, NKTR, NKX2-1, NKX2-2, NLGN2, NLRP10, NLRP5, NOBOX, NOC3L, NOL11, NONO, NOP2, NOP9, NOS1, NOTCH1, NOTCH2, NOTCH3, NPAP1, NPAS1, NPAS3, NPLOC4, NR1I3, NR2F1, NR2F2, NR6A1, NRIP1, NRP1, NRXN1, NRXN2, NRXN3, NSD1, NSUN2, NTNG1, NTRK2, NUCLEOLIN, NUP107, NUP188, NUP205, NYNRIN, OARD1, OAZ2, OBSCN, OCRL, ODAD2, ODC1, OGT, OPA1, OPALIN, OPCML, OPHN1, OR10G4, OR10H1, OR10K1, OR10Q1, OR2C1, OR2L3, OR2M5, OR2T1, OR4E2, OR4X2, OR5B3, OR5F1, OR5M1, OR6Y1, OR7G2, ORC1, ORC3, OSBPL2, OTOGL, OTX1, OVCH1, OXR1, P3H2, P4HA3, PABPC1, PABPN1, PACS1, PACS2, PAK1, PAK3, PALB2, PALLD, PANK2, PAOX, PARN, PARP15, PARP9, PAWR, PAX2, PAX3, PBX1, PCDH1, PCDH10, PCDH15, PCDH19, PCDHA5, PCDHB1, PCDHB12, PCDHGA12, PCDHGA4, PCDHGB3, PCF11, PCGF2, PCLO, PDE11A, PDE4D, PDE4DIP, PDGFRA, PDHA1, PDIA3, PDIA5, PDS5B, PEBP4, PECR, PEG3, PEX1, PEX11G, PEX19, PEX6, PEX7, PFKP, PGAP6, PGM1, PGM3, PGR, PHACTR1, PHF12, PHF20L1, PHF6, PHF8, PHGDH, PHIP, PHKB, PHTF2, PI4K2B, PIGA, PIGN, PIGO, PIGQ, PIGV, PIK3AP1, PIK3C2B, PIK3C3, PIK3CA, PIK3R2, PITPNM2, PKD1, PKD1L1, PKD2L1, PKHD1, PKHD1L1, PKN2, PLA1A, PLA2G15, PLA2G6, PLA2R1, PLCB1, PLCB4, PLCH2, PLD3, PLEKHA6, PLEKHA7, PLEKHB2, PLEKHN1, PLK2, PLP1, PLXNA1, PLXND1, PML, PMM2, PNKP, PNPO, PODXL2, POGZ, POLA1, POLG, POLR1G, POLR3A, POLR3B, POMC, POMP, POMT1, POR, POTEA, POU3F3, PPFIA3, PPM1D, PPOX, PPP1R13L, PPP1R9A, PPP1R9B, PPP2R1A, PPP2R3A, PPP2R5D, PPP3CB, PPP4R2, PPP4R3A, PPT1, PQBP1, PRDM10, PRICKLE1, PRIMA1, PRKAR1A, PRKCE, PRKCG, PRKD1, PRKDC, PRMT2, PRMT7, PRNP, PRODH2, PROM2, PROX2, PRPF31, PRPF8, PRPH2, PRR14L, PRR19, PRRC2B, PRRT2, PRSS1, PRUNE1, PRUNE2, PSAP, PSAT1, PSD2, PSEN1, PSMA7, PSMD3, PSMD6, PSMG4, PSPH, PTCH1, PTCHD1, PTCHD4, PTEN, PTGIR, PTPN11, PTPN13, PTPN7, PTPRA, PTPRS, PTPRT, PUF60, PUM2, PURA, PYCR2, PZP, QPRT, RAB2A, RAB31, RAB3GAP1, RABGAP1L, RABGGTB, RAC1, RAD51, RAD54L2, RAI1, RALGAPA2, RALGAPB, RANGRF, RAPGEF1, RAPSN, RARB, RARS2, RASEF, RASGRP1, RASSF4, RASSF5, RBBP4, RBBP6, RBFOX1, RBM10, RBM12, RBM23, RBM33, RBM47, RBMS1, RBX1, RDH8, REEP5, REL, RELN, RERGL, RFNG, RFX6, RFX7, RGR, RGS12, RGSL1, RHBDF1, RHCE, RHOBTB2, RHOT2, RIC1, RIC8B, RICTOR, RIMS2, RIPK4, RIPOR3, RLBP1, RNASEH2B, RNF145, RNF213, RNF26, RNH1, ROBO1, ROBO2, ROBO3, RORA, RORB, RP1, RPGRIP1, RPH3A, RPL34, RPRD2, RPS27A, RPS6KA3, RPTN, RPTOR, RRP8, RSF1, RSL1D1, RSPH14, RSPH6A, RTF1, RTN4RL1, RTN4RL2, RTTN, RUBCN, RUVBL2, RYBP, RYR1, RYR2, S1PR4, SACK1H, SACS, SAMD9, SAP130, SATB2, SBF2, SCAF1, SCAF4, SCAND3, SCAP, SCARB2, SCARF2, SCFD2, SCN11A, SCN1A, SCN1B, SCN2A, SCN3A, SCN3B, SCN4A, SCN8A, SCN9A, SCNN1D, SCO2, SCUBE2, SDK1, SDK2, SEC14L5, SEC16A, SEC23IP, SECISBP2, SEMA3A, SEMA3C, SEMA3E, SEMA7A, SENP5, SEPTIN4, SERAC1, SERINC5, SERPINB12, SERPIND1, SET, SETBP1, SETD1B, SETD2, SETD4, SETD5, SETDB1, SF1, SF3A3, SGCE, SGK2, SGPP1, SGSH, SGSM3, SGTB, SH2D3C, SH3D19, SH3GL2, SH3TC2, SHANK2, SHANK3, SHC4, SHH, SHKBP1, SIGLEC9, SIK1, SIK3, SIN3A, SIN3B, SIRPB1, SIX1, SIX3, SKAP1, SKI, SKIC3, SKIL, SLAMF9, SLC10A7, SLC13A1, SLC17A5, SLC1A1, SLC1A2, SLC1A3, SLC20A2, SLC24A3, SLC25A12, SLC25A22, SLC26A9, SLC29A3, SLC2A1, SLC30A10, SLC30A3, SLC35A2, SLC35A4, SLC35F5, SLC39A12, SLC39A2, SLC39A9, SLC3A1, SLC3A2, SLC45A3, SLC52A2, SLC5A10, SLC5A11, SLC5A6, SLC6A1, SLC6A13, SLC6A20, SLC6A5, SLC6A8, SLC6A9, SLC8A1, SLC9A3, SLC9A6, SLF2, SLIT3, SMAD2, SMAD4, SMAD6, SMARCA2, SMARCA4, SMARCAL1, SMARCB1, SMARCD1, SMC1A, SMC3, SMS, SMTN, SMTNL2, SMU1, SNAP25, SNPH, SNRNP200, SNRPA, SNTB2, SNTG1, SNX11, SNX22, SON, SORL1, SOX2, SOX5, SOX7, SOX9, SPARC, SPARCL1, SPAST, SPATA13, SPATA2, SPDEF, SPEF2, SPEN, SPG11, SPHK2, SPIN1, SPIN3, SPOCK1, SPPL2B, SPSB1, SPTAN1, SPTB, SPTBN2, SRCAP, SREBF1, SRGAP2, SRRM1, SRRM4, SSH2, SSPN, ST3GAL5, STAG1, STAG2, STAMBP, STAT4, STEAP4, STIL, STIM2, STK31, STOML2, STS, STUB1, STX12, STX1A, STX1B, STXBP1, SUOX, SUPT6H, SURF1, SUSD4, SV2A, SV2B, SVEP1, SYN1, SYN2, SYNCRIP, SYNE2, SYNGAP1, SYNJ1, SYT2, SZT2, TAB1, TACC2, TAF1, TAF8, TALDO1, TANC1, TANC2, TANGO2, TBC1D1, TBC1D17, TBC1D20, TBC1D22B, TBC1D24, TBC1D4, TBCE, TBL1XR1, TBL3, TBX19, TCF12, TCF20, TCF21, TCF3, TCF4, TCF7L2, TCOF1, TCTN2, TCTN3, TDRD1, TDRD15, TEAD4, TEKT3, TEKT5, TELO2, TERT, TFAP2A, TFE3, TFEC, TFRC, TGM6, THAP1, THOC2, TIMM44, TJP2, TJP3, TKT, TLE2, TLE3, TLK2, TLR1, TM7SF3, TMCO5A, TMEM131L, TMEM154, TMEM205, TMEM214, TMEM232, TMEM42, TMEM45A, TMEM61, TMEM63B, TMEM63C, TMEM67, TMEM87B, TMPRSS15, TMTC1, TNFAIP2, TNFRSF14, TNKS, TNKS2, TNN, TNPO2, TNPO3, TNRC6A, TNRC6B, TNXB, TOB1, TOP2B, TOPAZ1, TOR1A, TOX, TP73, TPM3, TPO, TPP1, TPRG1, TPRG1L, TRAF6, TRAK1, TREX1, TRIM23, TRIM32, TRIM5, TRIM6, TRIM9, TRIO, TRIOBP, TRIP10, TRIP12, TRPC5, TRPM1, TRPM2, TRPM5, TRPM7, TRPV4, TRRAP, TSBP1, TSC2, TSEN2, TSEN54, TSHB, TSKS, TSLIG3A, TSNARE1, TSPAN12, TSPAN7, TSPYL1, TTBK1, TTC27, TTC39B, TTC9C, TTN, TUBA1A, TUBA8, TUBB2A, TUBB2B, TUBB3, TUBB4A, TUBGCP6, TUT1, TWIST1, TXNDC12, TYR, UBA1, UBA5, UBE2E1, UBE3A, UBE4B, UBL3, UBR5, UCHL1, UCHL5, UGT3A1, ULK3, UMODL1, UNC80, UPF1, UPF2, UPF3B, UQCRC1, URB2, USP14, USP3, USP51, USP9X, VAC14, VANGL1, VAPA, VEZF1, VILL, VIP, VKORC1, VPS13B, VPS13D, VPS37A, VPS50, VRK2, VTI1A, VWA2, VWDE, VWF, WAC, WDFY3, WDFY4, WDR19, WDR26, WDR31, WDR45, WDR62, WEE1, WFS1, WIZ, WNK1, WNK2, WNT10A, WNT8A, WRAP73, WRN, WT1, WWC1, WWOX, XIRP1, XIRP2, XYLT1, YIF1A, YWHAE, YWHAG, YY1, ZBTB1, ZBTB18, ZBTB20, ZBTB37, ZBTB41, ZC3H11D, ZC3H3, ZDBF2, ZDHHC14, ZDHHC9, ZEB2, ZFP69, ZFPM2, ZFYVE28, ZIM2, ZMIZ1, ZMYM4, ZMYM6, ZMYND11, ZNF133, ZNF142, ZNF146, ZNF175, ZNF197, ZNF207, ZNF211, ZNF215, ZNF217, ZNF225, ZNF335, ZNF341, ZNF362, ZNF365, ZNF467, ZNF479, ZNF483, ZNF516, ZNF517, ZNF532, ZNF541, ZNF547, ZNF550, ZNF644, ZNF740, ZNF778, ZNF783, ZNF844, ZNFX1, ZRANB1, ZRANB3, ZSCAN12, ZSCAN25, ZWINT, ZZZ3
Column: NIHMS1951868-supplement-Supinfo2.xlsx-SUPP_TABLE_4_Genes-Supplmentary_Table_4_Genes_known_or_predicted_to_be_associated_with_neurodevelopmental_disorders

Paper: PMC10948303
